Gene lists read by software from the paper's tables and supplementary files (Rummagene). Names were converted to human gene symbols, whatever the organism studied; row order is not kept.

Genes (306): ACTR2 RPS8 CPNE3 CAPZB RPS20 LMAN2 MAPRE1 YWHAZ RAB7A STX12 RAP1A GAPDHS RALB RPL30 SLC30A1 CTSH PTGES3 CHMP2A PFN2 RAB5C RAP1B ANXA7 MYO1B PSMB1 GNB2 PVR SNRPE TOLLIP EPB41 U2SURP RPL10A RAN ACTBL2 UPF1 IGF2BP1 MFGE8 ATP1B3 SDCBP NHERF1 RPS18 VAT1 MARCKS KRAS PSMB2 RPL13 PSMA5 TSG101 CHMP1B AHCY EHD3 VTA1 ATP1A1 MPP1 SCAMP3 F11R RPL13A ZCCHC3 VPS37B NHERF2 GNG7 NCAM1 GRB2 SALL2 ADAM9 HLA-A EHD4 CCT6A EFNB1 BCAP31 SLC29A1 FABP5 PITPNB KRT1 ACTN1 SCARB1 MOV10 ALCAM SLC44A2 TCP1 CLIC1 ATP11C SYNGR2 SERINC1 YWHAQ KPNB1 ARPC3 CSF2RB ITGA5 DDAH1 STK10 RPL23 UBE2M DNAJC7 DNAJA2 NCSTN CAPZA1 RPLP2 ZC3HAV1 PABPC4 BAIAP2 CHMP6 SLC2A1 CHMP5 KRT10 RAC3 CMTM6 RBBP4 PLS3 DDI2 CD63 MITD1 PFN1 PLSCR1 PSMC3 TFRC ANXA6 CAB39 CLTC CD276 HEATR1 GDI2 PACSIN2 PIP4K2A GNA13 RAD23B SMPDL3B CCT3 KCTD12 ATP2B1 SYNGR1 RAP2C GDI1 RPS14 OCLN SLC3A2 SYP SNX18 IGF2BP3 STXBP3 GPC4 RANBP1 CNP PCBP1 RUVBL2 PPP5C RAB5A DDX6 ENO1 LIN7A RPL29 KPNA2 RPL18A PSMD3 KRT2 SLC1A4 CD151 DDX17 RPL9 BROX EIF4E PGD PSMD11 RPL14 EEF2 NRAS PRDX1 PSAT1 NCR3LG1 ERP44 CD99L2 LDHB PRNP GPI SLC38A1 PACSIN3 NECTIN2 EPB41L2 KRT9 YBX1 CTNNB1 ITGA2 MCAM MARCKSL1 SLC7A5 CXADR SLC7A1 CTNNA1 CHMP1A CACYBP EPB41L3 YWHAH BPNT2 VAMP2 ABI1 SLC39A14 IRS4 ATP1B1 AFDN SH3GL1 SLC19A1 NUCLEOLIN GLOD4 ACTN4 ALDOC RAB1A NAPA SLC12A2 GNG12 RPL18 SCAMP4 RALA PURA OR5A2 MYH10 CHMP4B ACTR3 SLC38A2 CAPZA2 PSMB6 DDX1 MBLAC2 TMED10 AIMP1 MIF BTN2A1 CD47 MPZL1 RPS28 GOLGA7 SLC16A1 VPS28 CANX MYO1C CFL2 NAP1L1 CLIC4 PALM KRT16 ITGB1 STX7 BASP1 SLC1A5 SYNCRIP PAICS STOM JAM3 NLRP7 CADM4 CD55 PROCR CSTB GNAI1 FHL1 ELAVL1 YWHAG EEF1G GNB1 SNF8 EHD1 LRRC57 SEC22B CD58 HNRNPAB RPL11 HLA-C GNAI3 RPL27 RHOB TF FKBP4 MED13L CDC50A CBR1 PABPC1 PTGFRN SNAP23 VAMP3 CCT4 ANXA11 ACTG1 RDX JUP GPR50 HSP90AB1 SSR4 VPS50 RPL31 LIN7C CD99 CPNE1 PSMA2 TAGLN2 CD81 CHMP4A RPS3 CD59 RUVBL1 HSPH1 PDCD10 RTN4RL2 RTCB ARF6 RPS19 NME1 STX2 NAT2
Column: 41467_2018_7845_MOESM3_ESM.xlsx-proteinGroups-Gene_names
Caption: its C-terminal end, to a flag-tagged version of Streptococcus pyogenes Cas9 protein (Gag::Cas9, Fig. **1**)  Supplementary Data 1

Paper: PMC6318322
